Paper: PMC11790868
Gene lists read by software from the paper's tables and supplementary files (Rummagene). Names were converted to human gene symbols, whatever the organism studied; row order is not kept.

Column: 41467_2025_56529_MOESM1_ESM.pdf-8-Protein
Genes (5): RPS13, RPS15, RPS20, RPS21, RPS23
